Gene lists read by software from the paper's tables and supplementary files (Rummagene). Names were converted to human gene symbols, whatever the organism studied; row order is not kept.

Genes (7): AKT1, EGFR, KMT5A, PAK1, PAX6, PIK3R3, PTK2
Column: ijms-23-15479.nxml--Target_s
Caption: thatplays significant roles in various diseases, such as cancer, cardiovascular diseases, and pregnancy-associated diseases (**Table 3**)  The role of miR-7 in various diseasesPAK1FAKKLF-4HoxB3SET8EGFRBCL-2PA28 subunit γPIK3R3EGFR, PI3K, Raf-1FAK1PAX6AKTIGF-1EMT-TFs

Paper: PMC9779565
